Gene lists read by software from the paper's tables and supplementary files (Rummagene). Names were converted to human gene symbols, whatever the organism studied; row order is not kept.

Genes (425): AARS1, ABCA1, ABRAXAS2, ACSL6, ACTR1A, ADAM10, ADAM9, ADAMTS5, ADCY6, ADGRL2, AFTPH, AKIRIN2, AMER1, AMER2, ANKFY1, ANKIB1, ANKRD12, ANKRD52, ANO6, AP2B1, APPBP2, AQP4, ARHGAP19, ARL15, ATF6, ATG14, ATOSA, ATP11A, BACH1, BAG2, BAZ2B, BCL2L1, BCL2L2, BCL9, BICC1, BIRC6, BMP2, BMP2K, C1R, C20orf144, C6orf47, CACNA1C, CADM3, CALCOCO2, CALU, CAMK2N1, CAND1, CAPN1, CCDC85C, CCNYL1, CDH11, CDK17, CDK8, CDYL, CELF1, CELF2, CEMIP, CEP63, CERCAM, CHIC2, CHRM3, CISD1, CLIC2, CLSTN2, CORO2A, CREB1, CREB3L1, CRTC3, CTCF, CTSV, CTTNBP2, CUL3, CYTH2, DAG1, DCUN1D3, DENND2B, DGKH, DNAJB4, DNM3, DOK4, DPP10, DPYSL2, DTNA, DYNC1LI2, EAF1, EEIG1, EGR2, EHD4, EIF2AK2, EIF4G2, ELAVL2, ENTPD5, EPB41L2, ERBB4, ERBIN, ERC2, ERLEC1, EXTL1, FADS1, FBN1, FBN2, FBXL4, FBXO45, FCHO2, FECH, FEN1, FES, FGF9, FKBP4, FLRT2, FNDC5, FOXN2, FOXP2, FRAS1, FUT1, FXR1, FYCO1, GALNT16, GIT1, GLI3, GLIPR1, GLRX5, GLUL, GNG12, GPD1L, GPR107, GPR161, GPR85, GPRIN3, GUCD1, HAND2, HDAC4, HDAC7, HDGFL3, HEG1, HEY1, HMBOX1, HMGN5, HNRNPH3, HS2ST1, HSPA13, HSPA4L, IFFO2, IGF1R, IGFBP5, IGSF3, IKZF3, IL1RAPL1, IMPG1, IPO7, IPPK, JAG1, JMJD7-PLA2G4B, KAT2B, KATNBL1, KBTBD2, KCND3, KDM5A, KDM7A, KIAA0753, KIF1B, KLF6, KLF9, KLHL5, KLK10, LAMC1, LAMP2, LANCL3, LCOR, LDLR, LHFPL2, LHX2, LHX9, LMAN1, LMNB1, LRAT, LRP4, LRRC75A, LSM14B, LYSMD3, MAGI2, MAPK1, MAPK4, MARK1, MATR3, MECOM, MED13, MED28, METTL8, MFHAS1, MGAT1, MICAL3, MID2, MIER3, MINPP1, MIPOL1, MLIP, MMD, MNS1, MOB1B, MOB3A, MPP2, MSMP, MTSS1, MYCBP2, MYH9, MYO10, NAA20, NAALADL2, NCKAP1, NCOA1, NCS1, NCSTN, NDRG3, NDST1, NECTIN3, NFAT5, NFE2L2, NFYA, NIPA1, NLK, NOG, NPL, NPR3, NT5C1A, NUCKS1, NUFIP2, NUMBL, OGT, OSBPL6, OSTM1, OTULINL, PABPC1L2A, PABPC1L2B, PAFAH1B2, PAK4, PALM2AKAP2, PANK3, PARD6B, PAX5, PAX6, PAX9, PBRM1, PDE7A, PDGFRA, PEDS1, PEDS1-UBE2V1, PFN2, PGAP3, PGP, PHACTR2, PHF6, PIN1, PITX2, PLD2, PLEKHG3, PLOD1, POGK, POLR3H, POMGNT1, PPARGC1A, PPP1CC, PPP1R12A, PPP1R9A, PPTC7, PROX2, PRPF38A, PRR14L, PRRG1, PSMF1, PSRC1, PTBP3, PTP4A3, PURB, PXMP4, RAB10, RAB11A, RABIF, RAD1, RAD54L2, RALA, RALGPS1, RALGPS2, RAN, RAP1B, RAP2B, RASSF2, RBM39, RC3H1, REST, RFFL, RFX7, RGMB, RIC1, RIC8B, RLIM, RNF169, RNF19A, ROR1, RPS6KA3, RPS6KA6, S1PR1, SAP30, SATB2, SBF1, SBNO1, SCRN1, SEC22C, SEL1L, SENP5, SERPINC1, SH3D19, SHF, SHROOM3, SIAH1, SLAIN1, SLC29A4, SLC2A1, SLC30A5, SLC38A2, SLC39A9, SLC41A2, SLC44A2, SLC68A1, SLC6A6, SLC71A1, SLF2, SLMAP, SMAD2, SMARCC2, SMCR8, SMOC2, SMURF1, SNTB2, SNX12, SNX2, SNX27, SOCS7, SORCS1, SOX4, SP4, SPRED1, SPRY1, SPRY4, SRCAP, STC2, STK3, STOX2, STRADB, STRN, SULF1, SULF2, SUSD6, SYS1, TAF9B, TBC1D12, TBC1D22B, TEAD1, TENT5A, TFCP2, TGFBR1, THRA, TIMM23, TJP1, TLR4, TM7SF3, TMEM115, TMEM120B, TMEM123, TMEM168, TMEM218, TMEM260, TMEM50A, TMEM98, TMOD2, TNN, TOP2B, TP53INP1, TPCN1, TPGS2, TRIM44, TRIO, TRMT61B, TSC22D2, TSPAN12, TSPAN17, TSSK2, TTK, TTYH2, TTYH3, TULP4, UBE2I, UBE2J1, UBE2V1, UBR5, UBXN7, USP6NL, UST, VCPIP1, VEGFA, VEZF1, WASF1, WBP1L, WDFY3, WDR37, WEE1, WNK4, WNT1, WNT9A, YES1, YOD1, YWHAG, ZBTB10, ZBTB20, ZBTB41, ZBTB7A, ZC3HAV1, ZDHHC20, ZHX1, ZNF639, ZNF652, ZNF710, ZNF74, ZNF800, ZNF827
Column: supp_075176.120_Supplemental_Tables.xlsx-Supplemental_Table_S2-miR-140-5p_433; supp_075176.120_Supplemental_Tables.xlsx-Supplemental_Table_S9-Predicted_miR-140-5p_target_433
Caption: Supplemental Material

Genes (658): ABCA1, ABCA12, ABHD2, ABL1, ACBD5, ACTA1, ADA, ADAM10, ADAM17, ADAMTS5, ADD3, ADGRB2, ADGRG4, ADGRL1, ADGRL2, AEN, AGFG2, AGO1, AHCYL2, AIDA, AK4, AKAP13, ALDH1A3, ALDH5A1, ALG11, AMMECR1, ANGEL1, ANGEL2, ANKFY1, ANKRD12, ANKRD52, ANKS1B, AP2M1, AP4E1, APLP2, AQP10, ARHGAP12, ARHGAP18, ARHGAP5, ARID5B, ARIH1, ARIH2, ARNT2, ARRB1, ASB6, ASCC1, ATF7IP, ATL3, ATP1B2, ATP2B1, ATP2B4, ATP9A, ATXN7L3, ATXN7L3B, B4GALT4, BACC1, BAG1, BAHD1, BAP1, BCL2L2-PABPN1, BHLHE40, BRPF3, BSN, BTBD7, C17orf75, C1GALT1, CABLES1, CABP7, CACNA1E, CADM2, CAMK2G, CAMKK1, CAMKV, CAP1, CAPRIN2, CASC3, CASD1, CBARP, CBL, CCDC144A, CCDC74A, CCDC97, CCER1, CCNT1, CCS, CDH8, CDKN2AIP, CELF1, CELF2, CEP170, CERS6, CHD8, CHIC1, CHST14, CIC, CISD1, CISD3, CLEC16A, CLMN, CLOCK, CLTC, CNPY3, COA5, COL23A1, COL4A1, COL7A1, COLQ, CPEB2, CPSF6, CREBZF, CRK, CRKL, CSE1L, CTBP2, CTDSPL2, CTNNBL1, CTSW, CUL2, CXCR4, CXCR5, CYB561, CYLC1, CYLD, DAAM1, DAB2, DACH1, DAND5, DAZ4, DBNL, DBP, DCP2, DCTN5, DCUN1D1, DDA1, DDI2, DDN, DDX11, DDX19B, DDX27, DDX42, DDX5, DEF6, DENND4C, DEPDC5, DESI1, DIP2B, DLGAP3, DLX5, DNAAF19, DNAJB1, DNAJB4, DNAJC5, DNM1L, DONSON, DRP2, DUSP2, DYNLL2, DYRK1A, E2F3, ECE1, EDEM1, EHD4, EIF4EBP2, EIF5A2, ELAVL3, ELK4, ELL, ELMO1, ELOVL1, ELOVL5, EMC8, EMSY, ENAH, EPC1, EPC2, EXOSC7, EYA4, EZH1, FAM110D, FAM174B, FAM199X, FAM222B, FAM53B, FAM78B, FBXO21, FBXO33, FBXO42, FBXO44, FBXW11, FCGRT, FGD5, FGF13, FGF9, FHDC1, FMNL3, FN1, FPGS, FRMPD3, FRS2, FUBP3, FURIN, FZD2, G3BP2, GABRB1, GABRB2, GADD45G, GAN, GARRE1, GATA6, GBA1, GHR, GINS2, GK, GLT8D1, GLYCTK, GOLPH3L, GREB1L, GRHL2, GRIA1, GRIA4, GRID2, GRIK2, GRIN3A, GRM2, GRM4, GRN, GSK3B, GSTM3, GXYLT1, HAP1, HBP1, HCFC1, HELLS, HGF, HHIP, HIC1, HIF1A, HMG20A, HMGB3, HMGCR, HMGCS1, HNRNPA0, HNRNPA1, HNRNPA2B1, HNRNPAB, HNRNPDL, HNRNPK, HNRNPUL2, HOOK1, HOXA11, HP1BP3, HS3ST2, HSF2, HSPD1, HSPH1, IKZF3, IL17RD, IL17RE, IL6ST, ILKAP, ILRUN, ING1, IPO7, IPPK, IRF2, IRF6, IRGQ, ISCA2, ITGA10, ITGA6, ITSN1, JAK1, KANSL1, KAT7, KCNC3, KCNC4, KCNJ9, KCNK10, KCNK17, KCTD15, KCTD16, KCTD6, KDM2A, KDM3A, KDM7A, KHDRBS2, KIAA1549, KIAA1549L, KIAA2013, KIF1B, KIF2A, KIF5A, KIF5B, KLF2, KPNA3, LAMC3, LARP1, LDLRAD4, LFNG, LHFPL2, LIF, LIMK2, LIPA, LMTK2, LONRF3, LPAR2, LRIG1, LRP6, LRRC59, LRRFIP1, LTBP1, MACIR, MAFG, MANEA, MAP2K6, MAP3K3, MAPK8, MARCKSL1, MATR3, MBD6, MBNL3, MEF2C, MEIS2, MET, MFAP2, MGAT1, MGAT3, MIA3, MICOS10-NBL1, MIDEAS, MLLT3, MMRN2, MOB3B, MOBP, MRC2, MRPL48, MRPS23, MSH5, MTPN, MTSS1, MXI1, MYO5B, MYPN, MYT1L, NAALADL1, NAGA, NAV3, NBL1, NCAN, NCKAP1, NCOA5, NCOA7, NDST1, NDST2, NDST3, NEMP1, NF1, NFIB, NHLH2, NID1, NME1, NOL4, NOVA1, NPFFR2, NPR3, NR2C2, NR4A3, NR6A1, NRIP3, NSL1, NTN4, NUCLEOLIN, NUDT18, OSBPL10, OTUD7A, P4HA1, PABPC1, PABPC3, PABPN1, PACSIN1, PAM, PANK2, PAQR4, PAQR7, PAX2, PAX7, PCDH10, PDE3A, PDPK1, PEAK1, PEG10, PELI2, PET100, PGBD5, PHF8, PHLPP2, PI4K2A, PI4KB, PIK3CA, PIK3CB, PIK3R1, PIP4K2A, PIP4P1, PKP1, PLEKHA2, PLEKHA8, PLEKHG3, PLEKHM1, PLEKHM2, PLXNA4, PLXNC1, POGZ, POLR2F, POMGNT1, POMT2, POTEG, POTEM, POU3F3, PPARGC1B, PPFIA2, PPP1R10, PPP2R5E, PRKAB2, PRKCB, PRKCE, PRKD1, PRPF38A, PTCH1, PTCHD1, PTGFR, PTPRJ, PTPRM, QTMAN, RAB11B, RAB21, RAB23, RAB30, RAB5B, RAD51D, RAI14, RALGPS2, RAP1B, RASSF1, RBM12, RBM15B, RBM33, RBM45, RC3H1, RCAN1, RCHY1, RELT, RERE, REV3L, RFX5, RFX7, RFXAP, RGMB, RHOC, RIT2, RNF20, RNF34, RNF40, RNF44, RSBN1, RSPH9, RTL8A, RTN2, RTN4, RUBCNL, RUFY4, RUSC1, RYBP, S1PR2, SACK1D, SAMD12, SAMD8, SATB1, SATB2, SBK1, SCN1A, SCN3A, SCRG1, SCYL3, SDHC, SDHD, SEC23IP, SEC61A1, SELENOI, SEMA3A, SEPHS1, SERAC1, SETD1A, SFT2D2, SH3BGRL3, SHANK2, SHANK3, SHC1, SIN3B, SIPA1L3, SIRPA, SIRT1, SIX5, SLC17A9, SLC23A2, SLC25A29, SLC29A2, SLC30A3, SLC35F6, SLC36A4, SLC46A1, SLC7A14, SLC7A6, SLC8A1, SLITRK1, SLITRK4, SMAP1, SMG1, SMUG1, SNAP25, SNCA, SNRNP27, SNX19, SNX21, SNX22, SOCS5, SORT1, SOX12, SPINDOC, SPOUT1, SPRED1, SRCIN1, SRPK1, SRRM1, SS18, SSH1, SSR3, STARD3NL, STARD4, STIM2, STK35, STK4, STXBP4, SUGP1, SUSD6, SVOP, SYN1, SYNC, SYVN1, SZT2, TACC1, TAF11, TAF1D, TAF4, TARDBP, TAX1BP3, TCF4, TEAD1, TENM1, TENM2, TENT5C, TGFBR3, THAP1, THPO, TIGD3, TLE4, TLL1, TMED7, TMED8, TMEM11, TMEM120B, TMEM127, TMEM178B, TMEM184B, TMEM208, TMEM229B, TMEM260, TMEM94, TNFAIP1, TNFSF12, TNIK, TNRC6A, TPK1, TPRG1, TRAF6, TRIM28, TRIM44, TRMO, TRMT10B, TRPS1, TSPO2, TSPYL1, TSPYL5, TSPYL6, TTBK1, TTC39C, TTC9, TUB, TYRO3, UBALD1, UBE2E2, UBE2L3, UBP1, UBR2, UBTF, UCK2, UNC45A, UNC5C, UQCR10, USP1, USP15, USP32, USP34, USP36, USP9X, VCPIP1, VEGFA, VGLL2, VKORC1L1, VPS13D, VPS37C, VSX2, VTI1B, WASF2, WDFY2, WDR55, WDR82, WDR91, WEE1, WNT2B, WNT9A, WNT9B, XPNPEP2, YWHAE, YWHAZ, YY1, ZBTB20, ZBTB35, ZC3H4, ZC3H6, ZDHHC18, ZFAT, ZFHX4, ZFP36L2, ZFYVE26, ZHX3, ZMAT3, ZNF207, ZNF292, ZNF423, ZNF445, ZNF618, ZNF638, ZNF646, ZNF704, ZNF706, ZNF839, ZNRF3, ZRANB1
Column: supp_075176.120_Supplemental_Tables.xlsx-Supplemental_Table_S2-miR-140-3p_1_665; supp_075176.120_Supplemental_Tables.xlsx-Supplemental_Table_S9-Predicted_miR-140-3p_1_target_665
Caption: Supplemental Material

Genes (489): ABHD15, ABHD2, ACER2, ACVR2B, ADAM10, ADAM17, ADCY9, ADGRL2, AEN, AFF4, AGO2, AGO4, AHCYL2, AHDC1, AHRR, ALDH1A3, ALX1, ANGEL1, ANK2, ANKRD52, AP2A2, APLP2, APOLD1, AQP10, ARHGAP35, ARID1B, ARID2, ARIH1, ARL4C, ARMC5, ATF7IP, ATG4B, ATL2, ATP1B1, ATP2A2, ATP2B2, ATXN7L3, ATXN7L3B, B3GALNT1, B3GALNT2, BACE1, BAG1, BAHD1, BAK1, BCL2, BCL9, BCL9L, BDNF, BRWD3, BSN, BTG1, CABLES2, CACUL1, CALU, CAND1, CAPRIN1, CAPZB, CASD1, CBL, CCAR2, CCDC179, CCDC85C, CCNT2, CD274, CDC42EP3, CDC5L, CDC7, CDH18, CDK6, CELF1, CELF2, CELSR3, CENPC, CHD7, CHIC1, CHIC2, CHL1, CISD1, CMTR1, CNEP1R1, CPE, CPEB1, CREB1, CTBP1, CXADR, CYTH3, DAAM1, DACH1, DAND5, DAZAP2, DCUN1D1, DCUN1D3, DDN, DDX11, DDX5, DDX52, DELE1, DENND11, DENND6A, DGKE, DGKG, DNM1, DOCK9, DRP2, DTX4, DYNLL2, E2F7, EGLN3, EIF5A2, ELAVL2, ELOA, EN2, EPHA4, EPOR, ERLIN2, FAF2, FAIM, FAM199X, FANCA, FBXL20, FBXO21, FBXO33, FBXO44, FBXW7, FCRLB, FGF12, FGF9, FHL5, FOXG1, FOXP1, FRRS1, FXYD6, G6PC2, GAB1, GAB2, GABRB2, GAD2, GAN, GDPD5, GLG1, GLUL, GMFB, GOPC, GPCPD1, GPN2, GPR12, GPR158, GRHL2, GRM2, GSG1L, HBP1, HDAC4, HDC, HGF, HIC1, HIF1AN, HIPK3, HLF, HMBOX1, HMGN3, HMGXB4, HNRNPA1, HNRNPA3, HNRNPUL2, HOXA9, HOXB5, HPCAL1, HPCAL4, HR, HS2ST1, HS3ST5, HS6ST2, HSPG2, IFRD1, IKZF3, IL21R, INO80, INO80D, IP6K1, IQCJ-SCHIP1, IRGQ, ITK, JAG1, KANSL1, KAT7, KCMF1, KCNB1, KCNK17, KCTD6, KDM5A, KHDRBS2, KHDRBS3, KIAA0232, KIF1C, KIF2A, KIF5A, KLF4, KLF5, KMT5B, KPNA1, KPNA4, KPNB1, KRT2, LARP1, LATS2, LDLRAD4, LHFPL2, LPP, LRRC4C, LSM11, LUZP1, LYG2, MAFG, MAGIX, MAP1LC3A, MAP2K6, MAPK1, MAPRE3, MARCKS, MCTS1, MECP2, MED12L, MED13, MEIS2, MELK, MEMO1, METAP2, MIER3, MKRN2OS, MLLT3, MMP16, MMRN2, MOCS2, MOSMO, MPZL1, MRFAP1, MSH3, MSH6, MSI2, MTSS1, MVB12B, MYB, MYLK4, NAA50, NCAN, NDC1, NDST1, NECTIN3, NEXMIF, NFAT5, NFATC4, NFYA, NKAIN2, NKAP, NKRF, NNAT, NOMO1, NOMO3, NOVA1, NR1I2, NR2F2, NREP, NRG3, NRIP1, NSF, NSL1, NUCLEOLIN, NUP153, NUP188, NXN, OGFRL1, OLA1, ONECUT2, ORC6, OTUD7B, OTULIN, OTX2, P2RY2, PACSIN1, PAFAH1B2, PAG1, PAK2, PAPSS2, PARP2, PCDH10, PCDH11Y, PCDH17, PCDH7, PCDH8, PCGF5, PDE3A, PEAK1, PGBD5, PHF12, PI4KB, PIAS2, PIK3CA, PIP4K2B, PITPNM3, PKD2, PLEKHG3, PLPP3, PLXNC1, POFUT4, POMGNT1, PPIL1, PPM1A, PPP1CB, PRCP, PRKG1, PROX1, PTCH1, PTCHD1, PTEN, PTPN1, PTPN3, PURA, PXYLP1, PYGO1, RAB21, RAB27B, RAB2A, RAB30, RAB8B, RAP1B, RARB, RASA2, RASGEF1B, RASSF6, RBFOX2, RBMS1, RC3H1, REEP5, REL, RELCH, RELT, RFT1, RFX1, RFX7, RHOA, RIOX2, RNF115, RNF152, RNF44, RNF7, ROBO2, RPL11, RPS6KA3, RRAGC, RRAS2, RTL3, RTN3, RUNX1T1, RUSC1, SAMD8, SAR1A, SATB2, SCHIP1, SCN1A, SCN3A, SDC4, SGIP1, SIK2, SIRPA, SIRT1, SKIL, SLAIN2, SLC10A4, SLC25A36, SLC30A3, SLC35B2, SLC35F1, SLC5A1, SLC5A3, SLC6A9, SLC7A1, SLTM, SMARCA2, SMARCC1, SMARCC2, SMCR8, SMIM13, SMUG1, SNAP25, SOBP, SOCS4, SON, SOS1, SOX12, SOX4, SP3, SP4, SPPL3, SPRED2, SPRY4, SREK1, SRGAP1, SRGAP3, SRPX2, SRSF10, SSR2, SSR3, STAG2, SUZ12, SYN1, SYNC, TAB2, TADA3, TAF1D, TAF2, TAFA1, TBC1D25, TENM1, TENT4A, TET2, TET3, TGFA, TGIF2, TIFAB, TLE4, TLL2, TMEFF2, TMEM178B, TMSB15B, TNFRSF8, TNIK, TNKS, TOGARAM1, TPRG1, TRIM33, TRIM39, TRIM71, TRPM7, TRPS1, TSPAN3, TSTD2, TTC1, TTC39C, TTN, TTYH3, TXLNG, TYRO3, UBAP2L, UBE2H, UBE2Q1, UBN2, UBP1, UBQLN2, UBR1, UBXN10, UCK2, UFC1, UNKL, USP1, USP31, USP34, USP49, USP9X, VANGL2, VAPA, VCPIP1, VGLL2, VKORC1L1, VSX2, VTI1A, WDFY1, WDFY2, WDR91, WEE1, WNT9A, XPR1, YWHAG, YWHAZ, ZBTB18, ZBTB20, ZBTB35, ZBTB38, ZC3H4, ZC3H6, ZC3H7B, ZFAND5, ZFPM2, ZMYM4, ZNF146, ZNF207, ZNF226, ZNF24, ZNF644, ZNF777
Column: supp_075176.120_Supplemental_Tables.xlsx-Supplemental_Table_S2-miR-140-3p_2_495; supp_075176.120_Supplemental_Tables.xlsx-Supplemental_Table_S9-predicted_miR-140-3p_2_target_495
Caption: Supplemental Material

Genes (45): ABCA1, ADAM10, ADAMTS5, ADGRL2, ANKFY1, ANKRD12, ANKRD52, CELF1, CELF2, CISD1, DNAJB4, EHD4, FGF9, IKZF3, IPO7, IPPK, KDM7A, KIF1B, LHFPL2, MATR3, MGAT1, MTSS1, NCKAP1, NDST1, NPR3, PLEKHG3, POMGNT1, PRPF38A, RALGPS2, RAP1B, RC3H1, RFX7, RGMB, SATB2, SPRED1, SUSD6, TEAD1, TMEM120B, TMEM260, TRIM44, VCPIP1, VEGFA, WEE1, WNT9A, ZBTB20
Column: supp_075176.120_Supplemental_Tables.xlsx-Supplemental_Table_S2-5p_and_3p_1_46
Caption: Supplemental Material

Genes (50): ADAM10, ADGRL2, ANKRD52, BCL9, CALU, CAND1, CCDC85C, CELF1, CELF2, CHIC2, CISD1, CREB1, DCUN1D3, ELAVL2, FGF9, GLUL, HDAC4, HMBOX1, HS2ST1, IKZF3, JAG1, KDM5A, LHFPL2, MAPK1, MED13, MIER3, MTSS1, NDST1, NECTIN3, NFAT5, NFYA, PAFAH1B2, PLEKHG3, POMGNT1, RAP1B, RC3H1, RFX7, RPS6KA3, SATB2, SMARCC2, SMCR8, SOX4, SP4, SPRY4, TTYH3, VCPIP1, WEE1, WNT9A, YWHAG, ZBTB20
Column: supp_075176.120_Supplemental_Tables.xlsx-Supplemental_Table_S2-5p_and_3p_2_51
Caption: Supplemental Material

Genes (132): ABHD2, ADAM10, ADAM17, ADGRL2, AEN, AHCYL2, ALDH1A3, ANGEL1, ANKRD52, APLP2, AQP10, ARIH1, ATF7IP, ATXN7L3, ATXN7L3B, BAG1, BAHD1, BSN, CASD1, CBL, CELF1, CELF2, CHIC1, CISD1, DAAM1, DACH1, DAND5, DCUN1D1, DDN, DDX11, DDX5, DRP2, DYNLL2, EIF5A2, FAM199X, FBXO21, FBXO33, FBXO44, FGF9, GABRB2, GAN, GRHL2, GRM2, HBP1, HGF, HIC1, HNRNPA1, HNRNPUL2, IKZF3, IRGQ, KANSL1, KAT7, KCNK17, KCTD6, KHDRBS2, KIF2A, KIF5A, LARP1, LDLRAD4, LHFPL2, MAFG, MAP2K6, MEIS2, MLLT3, MMRN2, MTSS1, NCAN, NDST1, NOVA1, NSL1, NUCLEOLIN, PACSIN1, PCDH10, PDE3A, PEAK1, PGBD5, PI4KB, PIK3CA, PLEKHG3, PLXNC1, POMGNT1, PTCH1, PTCHD1, RAB21, RAB30, RAP1B, RC3H1, RELT, RFX7, RNF44, RUSC1, SAMD8, SATB2, SCN1A, SCN3A, SIRPA, SIRT1, SLC30A3, SMUG1, SNAP25, SOX12, SSR3, SYN1, SYNC, TAF1D, TENM1, TLE4, TMEM178B, TNIK, TPRG1, TRPS1, TTC39C, TYRO3, UBP1, UCK2, USP1, USP34, USP9X, VCPIP1, VGLL2, VKORC1L1, VSX2, WDFY2, WDR91, WEE1, WNT9A, YWHAZ, ZBTB20, ZBTB35, ZC3H4, ZC3H6, ZNF207
Column: supp_075176.120_Supplemental_Tables.xlsx-Supplemental_Table_S2-3p_1_and_3p_2_133
Caption: Supplemental Material

Genes (21): ADAM10, ADGRL2, ANKRD52, CELF1, CELF2, CISD1, FGF9, IKZF3, LHFPL2, MTSS1, NDST1, PLEKHG3, POMGNT1, RAP1B, RC3H1, RFX7, SATB2, VCPIP1, WEE1, WNT9A, ZBTB20
Column: supp_075176.120_Supplemental_Tables.xlsx-Supplemental_Table_S2-5p_3p_1_3p_2_21
Caption: Supplemental Material

Genes (380): AARS1, ABRAXAS2, ACSL6, ACTR1A, ADAM9, ADCY6, AFTPH, AKIRIN2, AMER1, AMER2, ANKIB1, ANO6, AP2B1, APPBP2, AQP4, ARHGAP19, ARL15, ATF6, ATG14, ATOSA, ATP11A, BACH1, BAG2, BAZ2B, BCL2L1, BCL2L2, BCL9, BICC1, BIRC6, BMP2, BMP2K, C1R, C20orf144, C6orf47, CACNA1C, CADM3, CALCOCO2, CALU, CAMK2N1, CAND1, CAPN1, CCDC85C, CCNYL1, CDH11, CDK17, CDK8, CDYL, CEMIP, CEP63, CERCAM, CHIC2, CHRM3, CLIC2, CLSTN2, CORO2A, CREB1, CREB3L1, CRTC3, CTCF, CTSV, CTTNBP2, CUL3, CYTH2, DAG1, DCUN1D3, DENND2B, DGKH, DNM3, DOK4, DPP10, DPYSL2, DTNA, DYNC1LI2, EAF1, EEIG1, EGR2, EIF2AK2, EIF4G2, ELAVL2, ENTPD5, EPB41L2, ERBB4, ERBIN, ERC2, ERLEC1, EXTL1, FADS1, FBN1, FBN2, FBXL4, FBXO45, FCHO2, FECH, FEN1, FES, FKBP4, FLRT2, FNDC5, FOXN2, FOXP2, FRAS1, FUT1, FXR1, FYCO1, GALNT16, GIT1, GLI3, GLIPR1, GLRX5, GLUL, GNG12, GPD1L, GPR107, GPR161, GPR85, GPRIN3, GUCD1, HAND2, HDAC4, HDAC7, HDGFL3, HEG1, HEY1, HMBOX1, HMGN5, HNRNPH3, HS2ST1, HSPA13, HSPA4L, IFFO2, IGF1R, IGFBP5, IGSF3, IL1RAPL1, IMPG1, JAG1, JMJD7-PLA2G4B, KAT2B, KATNBL1, KBTBD2, KCND3, KDM5A, KIAA0753, KLF6, KLF9, KLHL5, KLK10, LAMC1, LAMP2, LANCL3, LCOR, LDLR, LHX2, LHX9, LMAN1, LMNB1, LRAT, LRP4, LRRC75A, LSM14B, LYSMD3, MAGI2, MAPK1, MAPK4, MARK1, MECOM, MED13, MED28, METTL8, MFHAS1, MICAL3, MID2, MIER3, MINPP1, MIPOL1, MLIP, MMD, MNS1, MOB1B, MOB3A, MPP2, MSMP, MYCBP2, MYH9, MYO10, NAA20, NAALADL2, NCOA1, NCS1, NCSTN, NDRG3, NECTIN3, NFAT5, NFE2L2, NFYA, NIPA1, NLK, NOG, NPL, NT5C1A, NUCKS1, NUFIP2, NUMBL, OGT, OSBPL6, OSTM1, OTULINL, PABPC1L2A, PABPC1L2B, PAFAH1B2, PAK4, PALM2AKAP2, PANK3, PARD6B, PAX5, PAX6, PAX9, PBRM1, PDE7A, PDGFRA, PEDS1, PEDS1-UBE2V1, PFN2, PGAP3, PGP, PHACTR2, PHF6, PIN1, PITX2, PLD2, PLOD1, POGK, POLR3H, PPARGC1A, PPP1CC, PPP1R12A, PPP1R9A, PPTC7, PROX2, PRR14L, PRRG1, PSMF1, PSRC1, PTBP3, PTP4A3, PURB, PXMP4, RAB10, RAB11A, RABIF, RAD1, RAD54L2, RALA, RALGPS1, RAN, RAP2B, RASSF2, RBM39, REST, RFFL, RIC1, RIC8B, RLIM, RNF169, RNF19A, ROR1, RPS6KA3, RPS6KA6, S1PR1, SAP30, SBF1, SBNO1, SCRN1, SEC22C, SEL1L, SENP5, SERPINC1, SH3D19, SHF, SHROOM3, SIAH1, SLAIN1, SLC29A4, SLC2A1, SLC30A5, SLC38A2, SLC39A9, SLC41A2, SLC44A2, SLC68A1, SLC6A6, SLC71A1, SLF2, SLMAP, SMAD2, SMARCC2, SMCR8, SMOC2, SMURF1, SNTB2, SNX12, SNX2, SNX27, SOCS7, SORCS1, SOX4, SP4, SPRY1, SPRY4, SRCAP, STC2, STK3, STOX2, STRADB, STRN, SULF1, SULF2, SYS1, TAF9B, TBC1D12, TBC1D22B, TENT5A, TFCP2, TGFBR1, THRA, TIMM23, TJP1, TLR4, TM7SF3, TMEM115, TMEM123, TMEM168, TMEM218, TMEM50A, TMEM98, TMOD2, TNN, TOP2B, TP53INP1, TPCN1, TPGS2, TRIO, TRMT61B, TSC22D2, TSPAN12, TSPAN17, TSSK2, TTK, TTYH2, TTYH3, TULP4, UBE2I, UBE2J1, UBE2V1, UBR5, UBXN7, USP6NL, UST, VEZF1, WASF1, WBP1L, WDFY3, WDR37, WNK4, WNT1, YES1, YOD1, YWHAG, ZBTB10, ZBTB41, ZBTB7A, ZC3HAV1, ZDHHC20, ZHX1, ZNF639, ZNF652, ZNF710, ZNF74, ZNF800, ZNF827
Column: supp_075176.120_Supplemental_Tables.xlsx-Supplemental_Table_S2-5p_but_not_3p_1
Caption: Supplemental Material

Genes (613): ABCA12, ABHD2, ABL1, ACBD5, ACTA1, ADA, ADAM17, ADD3, ADGRB2, ADGRG4, ADGRL1, AEN, AGFG2, AGO1, AHCYL2, AIDA, AK4, AKAP13, ALDH1A3, ALDH5A1, ALG11, AMMECR1, ANGEL1, ANGEL2, ANKS1B, AP2M1, AP4E1, APLP2, AQP10, ARHGAP12, ARHGAP18, ARHGAP5, ARID5B, ARIH1, ARIH2, ARNT2, ARRB1, ASB6, ASCC1, ATF7IP, ATL3, ATP1B2, ATP2B1, ATP2B4, ATP9A, ATXN7L3, ATXN7L3B, B4GALT4, BACC1, BAG1, BAHD1, BAP1, BCL2L2-PABPN1, BHLHE40, BRPF3, BSN, BTBD7, C17orf75, C1GALT1, CABLES1, CABP7, CACNA1E, CADM2, CAMK2G, CAMKK1, CAMKV, CAP1, CAPRIN2, CASC3, CASD1, CBARP, CBL, CCDC144A, CCDC74A, CCDC97, CCER1, CCNT1, CCS, CDH8, CDKN2AIP, CEP170, CERS6, CHD8, CHIC1, CHST14, CIC, CISD3, CLEC16A, CLMN, CLOCK, CLTC, CNPY3, COA5, COL23A1, COL4A1, COL7A1, COLQ, CPEB2, CPSF6, CREBZF, CRK, CRKL, CSE1L, CTBP2, CTDSPL2, CTNNBL1, CTSW, CUL2, CXCR4, CXCR5, CYB561, CYLC1, CYLD, DAAM1, DAB2, DACH1, DAND5, DAZ4, DBNL, DBP, DCP2, DCTN5, DCUN1D1, DDA1, DDI2, DDN, DDX11, DDX19B, DDX27, DDX42, DDX5, DEF6, DENND4C, DEPDC5, DESI1, DIP2B, DLGAP3, DLX5, DNAAF19, DNAJB1, DNAJC5, DNM1L, DONSON, DRP2, DUSP2, DYNLL2, DYRK1A, E2F3, ECE1, EDEM1, EIF4EBP2, EIF5A2, ELAVL3, ELK4, ELL, ELMO1, ELOVL1, ELOVL5, EMC8, EMSY, ENAH, EPC1, EPC2, EXOSC7, EYA4, EZH1, FAM110D, FAM174B, FAM199X, FAM222B, FAM53B, FAM78B, FBXO21, FBXO33, FBXO42, FBXO44, FBXW11, FCGRT, FGD5, FGF13, FHDC1, FMNL3, FN1, FPGS, FRMPD3, FRS2, FUBP3, FURIN, FZD2, G3BP2, GABRB1, GABRB2, GADD45G, GAN, GARRE1, GATA6, GBA1, GHR, GINS2, GK, GLT8D1, GLYCTK, GOLPH3L, GREB1L, GRHL2, GRIA1, GRIA4, GRID2, GRIK2, GRIN3A, GRM2, GRM4, GRN, GSK3B, GSTM3, GXYLT1, HAP1, HBP1, HCFC1, HELLS, HGF, HHIP, HIC1, HIF1A, HMG20A, HMGB3, HMGCR, HMGCS1, HNRNPA0, HNRNPA1, HNRNPA2B1, HNRNPAB, HNRNPDL, HNRNPK, HNRNPUL2, HOOK1, HOXA11, HP1BP3, HS3ST2, HSF2, HSPD1, HSPH1, IL17RD, IL17RE, IL6ST, ILKAP, ILRUN, ING1, IRF2, IRF6, IRGQ, ISCA2, ITGA10, ITGA6, ITSN1, JAK1, KANSL1, KAT7, KCNC3, KCNC4, KCNJ9, KCNK10, KCNK17, KCTD15, KCTD16, KCTD6, KDM2A, KDM3A, KHDRBS2, KIAA1549, KIAA1549L, KIAA2013, KIF2A, KIF5A, KIF5B, KLF2, KPNA3, LAMC3, LARP1, LDLRAD4, LFNG, LIF, LIMK2, LIPA, LMTK2, LONRF3, LPAR2, LRIG1, LRP6, LRRC59, LRRFIP1, LTBP1, MACIR, MAFG, MANEA, MAP2K6, MAP3K3, MAPK8, MARCKSL1, MBD6, MBNL3, MEF2C, MEIS2, MET, MFAP2, MGAT3, MIA3, MICOS10-NBL1, MIDEAS, MLLT3, MMRN2, MOB3B, MOBP, MRC2, MRPL48, MRPS23, MSH5, MTPN, MXI1, MYO5B, MYPN, MYT1L, NAALADL1, NAGA, NAV3, NBL1, NCAN, NCOA5, NCOA7, NDST2, NDST3, NEMP1, NF1, NFIB, NHLH2, NID1, NME1, NOL4, NOVA1, NPFFR2, NR2C2, NR4A3, NR6A1, NRIP3, NSL1, NTN4, NUCLEOLIN, NUDT18, OSBPL10, OTUD7A, P4HA1, PABPC1, PABPC3, PABPN1, PACSIN1, PAM, PANK2, PAQR4, PAQR7, PAX2, PAX7, PCDH10, PDE3A, PDPK1, PEAK1, PEG10, PELI2, PET100, PGBD5, PHF8, PHLPP2, PI4K2A, PI4KB, PIK3CA, PIK3CB, PIK3R1, PIP4K2A, PIP4P1, PKP1, PLEKHA2, PLEKHA8, PLEKHM1, PLEKHM2, PLXNA4, PLXNC1, POGZ, POLR2F, POMT2, POTEG, POTEM, POU3F3, PPARGC1B, PPFIA2, PPP1R10, PPP2R5E, PRKAB2, PRKCB, PRKCE, PRKD1, PTCH1, PTCHD1, PTGFR, PTPRJ, PTPRM, QTMAN, RAB11B, RAB21, RAB23, RAB30, RAB5B, RAD51D, RAI14, RASSF1, RBM12, RBM15B, RBM33, RBM45, RCAN1, RCHY1, RELT, RERE, REV3L, RFX5, RFXAP, RHOC, RIT2, RNF20, RNF34, RNF40, RNF44, RSBN1, RSPH9, RTL8A, RTN2, RTN4, RUBCNL, RUFY4, RUSC1, RYBP, S1PR2, SACK1D, SAMD12, SAMD8, SATB1, SBK1, SCN1A, SCN3A, SCRG1, SCYL3, SDHC, SDHD, SEC23IP, SEC61A1, SELENOI, SEMA3A, SEPHS1, SERAC1, SETD1A, SFT2D2, SH3BGRL3, SHANK2, SHANK3, SHC1, SIN3B, SIPA1L3, SIRPA, SIRT1, SIX5, SLC17A9, SLC23A2, SLC25A29, SLC29A2, SLC30A3, SLC35F6, SLC36A4, SLC46A1, SLC7A14, SLC7A6, SLC8A1, SLITRK1, SLITRK4, SMAP1, SMG1, SMUG1, SNAP25, SNCA, SNRNP27, SNX19, SNX21, SNX22, SOCS5, SORT1, SOX12, SPINDOC, SPOUT1, SRCIN1, SRPK1, SRRM1, SS18, SSH1, SSR3, STARD3NL, STARD4, STIM2, STK35, STK4, STXBP4, SUGP1, SVOP, SYN1, SYNC, SYVN1, SZT2, TACC1, TAF11, TAF1D, TAF4, TARDBP, TAX1BP3, TCF4, TENM1, TENM2, TENT5C, TGFBR3, THAP1, THPO, TIGD3, TLE4, TLL1, TMED7, TMED8, TMEM11, TMEM127, TMEM178B, TMEM184B, TMEM208, TMEM229B, TMEM94, TNFAIP1, TNFSF12, TNIK, TNRC6A, TPK1, TPRG1, TRAF6, TRIM28, TRMO, TRMT10B, TRPS1, TSPO2, TSPYL1, TSPYL5, TSPYL6, TTBK1, TTC39C, TTC9, TUB, TYRO3, UBALD1, UBE2E2, UBE2L3, UBP1, UBR2, UBTF, UCK2, UNC45A, UNC5C, UQCR10, USP1, USP15, USP32, USP34, USP36, USP9X, VGLL2, VKORC1L1, VPS13D, VPS37C, VSX2, VTI1B, WASF2, WDFY2, WDR55, WDR82, WDR91, WNT2B, WNT9B, XPNPEP2, YWHAE, YWHAZ, YY1, ZBTB35, ZC3H4, ZC3H6, ZDHHC18, ZFAT, ZFHX4, ZFP36L2, ZFYVE26, ZHX3, ZMAT3, ZNF207, ZNF292, ZNF423, ZNF445, ZNF618, ZNF638, ZNF646, ZNF704, ZNF706, ZNF839, ZNRF3, ZRANB1
Column: supp_075176.120_Supplemental_Tables.xlsx-Supplemental_Table_S2-3p_1_but_not_5p
Caption: Supplemental Material

Genes (439): ABHD15, ABHD2, ACER2, ACVR2B, ADAM17, ADCY9, AEN, AFF4, AGO2, AGO4, AHCYL2, AHDC1, AHRR, ALDH1A3, ALX1, ANGEL1, ANK2, AP2A2, APLP2, APOLD1, AQP10, ARHGAP35, ARID1B, ARID2, ARIH1, ARL4C, ARMC5, ATF7IP, ATG4B, ATL2, ATP1B1, ATP2A2, ATP2B2, ATXN7L3, ATXN7L3B, B3GALNT1, B3GALNT2, BACE1, BAG1, BAHD1, BAK1, BCL2, BCL9L, BDNF, BRWD3, BSN, BTG1, CABLES2, CACUL1, CAPRIN1, CAPZB, CASD1, CBL, CCAR2, CCDC179, CCNT2, CD274, CDC42EP3, CDC5L, CDC7, CDH18, CDK6, CELSR3, CENPC, CHD7, CHIC1, CHL1, CMTR1, CNEP1R1, CPE, CPEB1, CTBP1, CXADR, CYTH3, DAAM1, DACH1, DAND5, DAZAP2, DCUN1D1, DDN, DDX11, DDX5, DDX52, DELE1, DENND11, DENND6A, DGKE, DGKG, DNM1, DOCK9, DRP2, DTX4, DYNLL2, E2F7, EGLN3, EIF5A2, ELOA, EN2, EPHA4, EPOR, ERLIN2, FAF2, FAIM, FAM199X, FANCA, FBXL20, FBXO21, FBXO33, FBXO44, FBXW7, FCRLB, FGF12, FHL5, FOXG1, FOXP1, FRRS1, FXYD6, G6PC2, GAB1, GAB2, GABRB2, GAD2, GAN, GDPD5, GLG1, GMFB, GOPC, GPCPD1, GPN2, GPR12, GPR158, GRHL2, GRM2, GSG1L, HBP1, HDC, HGF, HIC1, HIF1AN, HIPK3, HLF, HMGN3, HMGXB4, HNRNPA1, HNRNPA3, HNRNPUL2, HOXA9, HOXB5, HPCAL1, HPCAL4, HR, HS3ST5, HS6ST2, HSPG2, IFRD1, IL21R, INO80, INO80D, IP6K1, IQCJ-SCHIP1, IRGQ, ITK, KANSL1, KAT7, KCMF1, KCNB1, KCNK17, KCTD6, KHDRBS2, KHDRBS3, KIAA0232, KIF1C, KIF2A, KIF5A, KLF4, KLF5, KMT5B, KPNA1, KPNA4, KPNB1, KRT2, LARP1, LATS2, LDLRAD4, LPP, LRRC4C, LSM11, LUZP1, LYG2, MAFG, MAGIX, MAP1LC3A, MAP2K6, MAPRE3, MARCKS, MCTS1, MECP2, MED12L, MEIS2, MELK, MEMO1, METAP2, MKRN2OS, MLLT3, MMP16, MMRN2, MOCS2, MOSMO, MPZL1, MRFAP1, MSH3, MSH6, MSI2, MVB12B, MYB, MYLK4, NAA50, NCAN, NDC1, NEXMIF, NFATC4, NKAIN2, NKAP, NKRF, NNAT, NOMO1, NOMO3, NOVA1, NR1I2, NR2F2, NREP, NRG3, NRIP1, NSF, NSL1, NUCLEOLIN, NUP153, NUP188, NXN, OGFRL1, OLA1, ONECUT2, ORC6, OTUD7B, OTULIN, OTX2, P2RY2, PACSIN1, PAG1, PAK2, PAPSS2, PARP2, PCDH10, PCDH11Y, PCDH17, PCDH7, PCDH8, PCGF5, PDE3A, PEAK1, PGBD5, PHF12, PI4KB, PIAS2, PIK3CA, PIP4K2B, PITPNM3, PKD2, PLPP3, PLXNC1, POFUT4, PPIL1, PPM1A, PPP1CB, PRCP, PRKG1, PROX1, PTCH1, PTCHD1, PTEN, PTPN1, PTPN3, PURA, PXYLP1, PYGO1, RAB21, RAB27B, RAB2A, RAB30, RAB8B, RARB, RASA2, RASGEF1B, RASSF6, RBFOX2, RBMS1, REEP5, REL, RELCH, RELT, RFT1, RFX1, RHOA, RIOX2, RNF115, RNF152, RNF44, RNF7, ROBO2, RPL11, RRAGC, RRAS2, RTL3, RTN3, RUNX1T1, RUSC1, SAMD8, SAR1A, SCHIP1, SCN1A, SCN3A, SDC4, SGIP1, SIK2, SIRPA, SIRT1, SKIL, SLAIN2, SLC10A4, SLC25A36, SLC30A3, SLC35B2, SLC35F1, SLC5A1, SLC5A3, SLC6A9, SLC7A1, SLTM, SMARCA2, SMARCC1, SMIM13, SMUG1, SNAP25, SOBP, SOCS4, SON, SOS1, SOX12, SP3, SPPL3, SPRED2, SREK1, SRGAP1, SRGAP3, SRPX2, SRSF10, SSR2, SSR3, STAG2, SUZ12, SYN1, SYNC, TAB2, TADA3, TAF1D, TAF2, TAFA1, TBC1D25, TENM1, TENT4A, TET2, TET3, TGFA, TGIF2, TIFAB, TLE4, TLL2, TMEFF2, TMEM178B, TMSB15B, TNFRSF8, TNIK, TNKS, TOGARAM1, TPRG1, TRIM33, TRIM39, TRIM71, TRPM7, TRPS1, TSPAN3, TSTD2, TTC1, TTC39C, TTN, TXLNG, TYRO3, UBAP2L, UBE2H, UBE2Q1, UBN2, UBP1, UBQLN2, UBR1, UBXN10, UCK2, UFC1, UNKL, USP1, USP31, USP34, USP49, USP9X, VANGL2, VAPA, VGLL2, VKORC1L1, VSX2, VTI1A, WDFY1, WDFY2, WDR91, XPR1, YWHAZ, ZBTB18, ZBTB35, ZBTB38, ZC3H4, ZC3H6, ZC3H7B, ZFAND5, ZFPM2, ZMYM4, ZNF146, ZNF207, ZNF226, ZNF24, ZNF644, ZNF777
Column: supp_075176.120_Supplemental_Tables.xlsx-Supplemental_Table_S2-3p_2_but_not_5p
Caption: Supplemental Material

Paper: PMC7566571 (part 1 of 6)
